Source: Rummagene, which extracts columns of genes from supplementary tables. Genes are given as human symbols even where the study used another organism, and not in the table's order.

Genes (5): PAX1 PAX2 PAX3 PAX4 PAX5
Column: pone.0073560.s002.docx-0-Gene
Caption: play an important role in mature life stages, based on observations of organ/tissue-specific signals (**Table S1**)  Description and functions of PAX genes. (DOCX)  Click here for additional data file

Paper: PMC3759438
